Paper: PMC12534154
Source: Rummagene, which extracts columns of genes from supplementary tables. Genes are given as human symbols even where the study used another organism, and not in the table's order.

Column: 6663166.f6.xlsx-Sheet1-Monocyte
Genes (13): CTSS, CD14, LYN, LYZ, LRRC25, FCGR1A, CSF3R, TCF7L2, FCN1, VCAN, CDKN1C, AIF1, PILRA

Column: 6663166.f6.xlsx-Sheet1-Memory_B
Genes (12): BANK1, MS4A1, CD79A, HLA-DQA1, BLK, FCRL2, CD22, HLA-DQB1, IGLL5, FCER2, P2RX5, ADAM28

Column: 6663166.f6.xlsx-Sheet1-Tfh
Genes (21): POU2AF1, STAT3, BTLA, B3GAT1, BCL6, BATF, CD200, CXCL13, CDK5R1, SLAMF1, GNG4, MAF, IGFBP4, TNFSF4, IL21, CXCR5, CD40LG, IRF4, CD84, CD83, IL4

Column: 6663166.f6.xlsx-Sheet1-Th17
Genes (19): CTSH, IL23R, PDCD1, BATF, IL21R, RORA, IL10RA, IL1R1, IL4I1, CD274, IL17A, CCR6, IL22, IL6, IL17F, RORC, AHR, LGALS3, IL21

Column: 6663166.f7.xlsx-6663166_f7-symbol; 6663166.f7.xlsx-6663166_f7-hgncid; 6663166.f7.xlsx-6663166_f7-ensgstable
Genes (9): TFRC, HSPB1, PTGS2, GPX4, NFE2L2, SLC40A1, TF, FTH1, CHAC1

Column: 6663166.f8.xlsx-6663166_f8-symbol
Genes (236): SMG9, ACSL1, MYCN, SLC38A1, NOX3, ADAM23, VDAC2, ATG4D, KRAS, ALOX12B, HRAS, CARS1, ABCC1, TBK1, BRD7, ACO1, MLLT1, QSOX1, YAP1, TF, AMN, WIPI1, TP53, USP11, POM121L12, TRIM46, DPEP1, CIRBP, MTCH1, SLC7A11, RPL8, PEX12, PHF21A, TSC1, SLC39A7, ATG5, MAP3K14, PAQR3, GABARAPL2, AQP8, DDR2, DUOX2, IFNA6, GSK3B, BACH1, MICU1, CDKN2A, IDO1, HILPDA, TOR2A, KEAP1, KDM5C, CYGB, ALOXE3, NR1D1, MIB2, IFNA1, LYRM1, ATG7, IFNA17, CPEB1, CYP4F8, G6PD, INTS2, MTDH, CDCA3, MAPK8, ALOX15B, ULK1, PRKAA2, KMT2D, CHP1, LCE2C, SIRT3, CGAS, MDM2, BAP1, TRIM21, IL1B, MDM4, IFNA7, USP7, LPCAT3, STING1, KDM6B, NCOA4, ULK2, AGPS, SNX4, ELOVL5, IREB2, BID, FBXW7, CFL1, HMOX1, NOX1, CD82, EPAS1, SAT1, NOX5, KDM5A, IFNA5, CTSB, TRIM26, PEX10, TTPA, GJA1, PTEN, LIFR, PGD, ATF4, PIEZO1, YTHDC2, IFNA14, TAFAZZIN, MAPK14, PPARG, ALOX5, SLC39A14, SNCA, PRKCA, TGFB1, MYB, PHKG2, KLF2, MAPK3, LIG3, DPP4, IFNA13, GSTZ1, SIRT1, LGMN, ATP5MC3, SCP2, TIMP1, CS, IFNA21, SLC11A2, EMC2, POR, BRPF1, IFNA4, AEBP2, CLTRN, IFNA8, GPAT4, AQP5, HMGB1, LONP1, PANX1, ATF3, WIPI2, ATG13, ALOX12, FAR1, TNFAIP3, NRAS, PEX6, TFRC, IFNG, DCAF7, CDO1, EGR1, MIB1, MAPK9, FLT3, PEX3, TGFBR1, MFN2, ATG3, DLD, PEX2, METTL14, SMAD7, MMD, ACSF2, MAP1LC3A, PTPN6, GRIA3, PIK3CA, GLS2, SLC1A5, NR1D2, COX4I2, SELENOI, IDH1, MAP3K11, ACADSB, CHAC1, AGPAT3, FADS2, PRKAA1, OSBPL9, TFR2, DUOX1, CYBB, TIMM9, CYB5R1, ANO6, SNX5, ACSL4, ZEB1, GABARAPL1, ELAVL1, MAPK1, SOCS1, EGFR, IL6, YY1AP1, NOX4, ATG16L1, PGRMC1, LPIN1, GOT1, EGLN2, SLC25A28, BECN1, ATM, IFNA16, IFNA10, ACVR1B, FOXO4, ALOX15, HIF1A, DNAJB6, PEBP1, TLR4, MIOX, FADS1, AQP3, CCDC6, WWTR1, HDDC3, NDRG1, IFNA2, SMPD1

Column: 6663166.f8.xlsx-6663166_f8-hgncid
Genes (235): MTCH1, NR1D1, GPAT4, BAP1, ACSL1, WIPI2, DUOX2, AQP3, MICU1, DNAJB6, DPP4, STING1, ATG5, GRIA3, LPCAT3, PRKAA1, PANX1, TIMM9, SLC25A28, FAR1, HRAS, PEX12, DDR2, LIFR, YTHDC2, IFNG, METTL14, GJA1, SLC38A1, CDCA3, CLTRN, TLR4, IFNA2, ALOX5, PGRMC1, PHF21A, PEBP1, AMN, USP7, IFNA4, IFNA17, BACH1, COX4I2, ATF3, POR, SLC39A7, TTPA, LPIN1, YY1AP1, CYB5R1, LYRM1, ALOXE3, ACVR1B, HIF1A, TRIM46, DPEP1, EMC2, KMT2D, GABARAPL2, LONP1, SIRT1, PEX10, IDH1, YAP1, SLC11A2, HMGB1, GOT1, CDKN2A, ULK1, PIK3CA, ANO6, AEBP2, BECN1, TBK1, ADAM23, NOX4, MAPK3, CTSB, ZEB1, CYP4F8, MAP3K14, TFRC, SNX5, IDO1, SLC7A11, OSBPL9, CYBB, CHAC1, ATM, ATG16L1, CCDC6, CD82, PHKG2, IREB2, PTEN, ATG3, EGLN2, MDM2, AGPAT3, AQP8, PGD, SLC39A14, ABCC1, FADS1, TAFAZZIN, IFNA8, CYGB, ULK2, MAPK8, RPL8, BID, NCOA4, MAPK1, KEAP1, BRD7, IFNA10, LGMN, DUOX1, HMOX1, PIEZO1, MLLT1, MMD, MYCN, EPAS1, SMAD7, PAQR3, KDM5C, IFNA1, SLC1A5, IFNA7, ATG13, NRAS, KDM6B, USP11, IFNA13, GABARAPL1, POM121L12, IL1B, MIOX, CFL1, TGFBR1, HILPDA, BRPF1, PRKCA, EGFR, MAPK9, MIB2, SCP2, NDRG1, TF, QSOX1, ALOX15B, IFNA6, NOX3, AGPS, SNX4, ALOX15, SMG9, DCAF7, SIRT3, FADS2, ACADSB, CPEB1, ALOX12, PEX6, CS, MYB, VDAC2, CGAS, TOR2A, WWTR1, LCE2C, ACSF2, MAP1LC3A, KDM5A, IFNA21, ACSL4, TIMP1, MTDH, NOX1, NOX5, MAP3K11, TFR2, CDO1, TRIM26, PEX2, IFNA5, ELOVL5, INTS2, SMPD1, MIB1, KRAS, IFNA16, GLS2, FOXO4, EGR1, HDDC3, ACO1, FLT3, SNCA, IL6, ATG4D, TGFB1, TSC1, PEX3, PRKAA2, G6PD, ATG7, KLF2, CIRBP, CARS1, TP53, CHP1, WIPI1, IFNA14, AQP5, ELAVL1, LIG3, MAPK14, NR1D2, PPARG, GSK3B, FBXW7, DLD, MDM4, SAT1, GSTZ1, ATF4, SOCS1, PTPN6, ALOX12B, MFN2, TRIM21, ATP5MC3, TNFAIP3

Column: 6663166.f8.xlsx-6663166_f8-ensgstable
Genes (234): ATG16L1, CYGB, POR, YTHDC2, DLD, IL6, PGRMC1, SMPD1, ACSF2, YY1AP1, GPAT4, MAPK8, LONP1, OSBPL9, LIG3, INTS2, BRPF1, SLC39A7, ATF3, LGMN, IFNA2, ATM, KLF2, BECN1, MICU1, CYB5R1, ALOX12, TFRC, DNAJB6, FADS1, BACH1, SNX4, ATF4, BRD7, USP11, PEX6, MLLT1, SLC7A11, IFNA4, KMT2D, LCE2C, MIB2, PEX12, PRKCA, PHKG2, CFL1, MAPK9, MYB, NCOA4, HDDC3, IDO1, TP53, AEBP2, AQP5, ACSL4, NOX3, CTSB, DUOX1, STING1, TGFB1, TGFBR1, METTL14, MAPK14, SLC39A14, LPCAT3, TNFAIP3, KDM6B, YAP1, ACSL1, PANX1, PEX10, TRIM26, PTEN, DCAF7, MYCN, ADAM23, GABARAPL2, TAFAZZIN, PHF21A, CYP4F8, PRKAA2, NRAS, CD82, ELOVL5, TSC1, EGLN2, EGFR, HRAS, CLTRN, SNCA, IFNA16, AQP3, CYBB, COX4I2, ATG4D, SLC25A28, ALOX12B, NR1D2, MFN2, KDM5C, NOX1, IFNA8, DDR2, SAT1, CDKN2A, IFNA7, ALOXE3, AMN, ULK2, IL1B, MIOX, PEX3, FBXW7, IFNA5, IFNA14, ATG3, SMG9, SLC1A5, ABCC1, TRIM46, G6PD, TBK1, CDCA3, MAP1LC3A, ACVR1B, IFNA1, TIMP1, MTDH, FLT3, MTCH1, DUOX2, ALOX15, ACADSB, CS, ULK1, PTPN6, ALOX15B, SCP2, ATP5MC3, IDH1, BAP1, VDAC2, SOCS1, CIRBP, ELAVL1, LIFR, CCDC6, BID, PRKAA1, CDO1, PAQR3, RPL8, PIK3CA, USP7, MMD, NR1D1, GABARAPL1, LYRM1, ANO6, MIB1, HILPDA, TLR4, IFNA21, HIF1A, SLC38A1, KRAS, ATG13, WIPI1, AGPAT3, SLC11A2, SIRT1, GLS2, DPP4, ATG7, SMAD7, EPAS1, WIPI2, CPEB1, IFNA6, GOT1, PPARG, WWTR1, MAP3K11, NOX4, FOXO4, IFNA17, EMC2, ACO1, CHAC1, MAPK1, TTPA, IFNA13, PEX2, MAP3K14, LPIN1, DPEP1, GSTZ1, HMGB1, CARS1, ALOX5, KEAP1, IFNG, PEBP1, TF, IREB2, QSOX1, MDM4, AQP8, IFNA10, KDM5A, TRIM21, CHP1, ATG5, EGR1, MAPK3, GRIA3, POM121L12, MDM2, AGPS, ZEB1, SIRT3, GJA1, GSK3B, PGD, NDRG1, SNX5, PIEZO1, FAR1, TIMM9, HMOX1, TOR2A, CGAS, FADS2, TFR2

Column: 6663166.f9.xlsx-6663166_f9-symbol
Genes (196): SCD, PRDX6, RELA, OTUB1, AKT1S1, AIFM2, CREB3, SIRT1, TFAM, DECR1, BRD2, AKR1C2, ENO3, BMAL1, P4HB, ABHD12, KLHDC3, CD44, BRD3, SREBF2, NOS2, CREB5, PARP2, ENPP2, PARP3, PLIN2, HIF1A, CHMP6, CAMKK2, MARCHF5, EZH2, ACSL3, STK11, SUV39H1, TMSB4Y, ABCC5, MUC1, PARP12, HSPB1, PARP4, ECH1, KDM4A, ARF6, TMSB4X, PARP11, GCH1, BRDT, TP53, PML, AKR1C3, TP63, COPZ1, SLC7A11, DHODH, USP35, NFS1, SIRT2, VDAC2, SIRT3, HMOX1, SMPD1, FABP4, FTL, LCN2, FANCD2, FXN, SOX2, PIR, KIF20A, TERT, AHCY, NUPR1, PARP16, SIAH2, USP11, FNDC5, MAPKAP1, ETV4, RARRES2, MT1G, PROM2, GOT1, CHMP1A, MGST1, PEDS1, PARP1, ADAMTS13, GCLC, TFAP2A, NR5A2, MS4A15, PARP10, FURIN, CISD2, ATF4, MTF1, PARP15, FADS2, SIRT6, CDH1, RRM2, GDF15, HSPA5, BEX1, FTMT, NFE2L2, TRIB2, SQSTM1, HCAR1, MTOR, PARP8, SLC40A1, ATF2, SRC, TFRC, PPARD, KDM3B, BCAT2, PANX2, RBMS1, FZD7, PLA2G6, MPC1, CREB1, PDSS2, AR, SRSF9, LAMP2, G6PD, AKR1C1, PARK7, GPX4, NEDD4, GALNT14, RPTOR, ISCU, NF2, RB1, SLC3A2, CDC25A, CDKN1A, PRKAA2, TYRO3, ADIPOQ, CAV1, NR4A1, VCP, MLST8, GSTM1, PIK3CA, NCOA3, IL6, BRD4, PPP1R13L, TXN, JUN, TMBIM4, PARP14, FH, CISD1, SENP1, HELLS, SLC16A1, PTPN18, RICTOR, PROK2, NT5DC2, PRDX1, CHMP5, GLRX5, STAT3, NEDD4L, ZFP36, CA9, PDK4, PPARA, SESN2, MEF2C, VDR, SREBF1, DAZAP1, CP, FTH1, TF, ASAH2, IDH2, PRR5, PARP6, FGF21, HSF1, PARP9, CBS, ALDH3A2, NQO1, ACOT1, CISD3

Column: 6663166.f9.xlsx-6663166_f9-hgncid; 6663166.f9.xlsx-6663166_f9-ensgstable
Genes (198): PARP10, PRDX6, TMSB4Y, TRIB2, ACSL3, BMAL1, AIFM2, IL6, KDM3B, SLC3A2, AKR1C2, TMSB4X, PARP3, AKR1C1, NEDD4L, PRR5, TFAP2A, OTUB1, HMOX1, CISD2, TERT, FTH1, PLIN2, PARP16, ALDH3A2, ADAMTS13, SQSTM1, PRDX1, PARP15, PARP9, FNDC5, CREB3, FTMT, STK11, PEDS1, ASAH2, SIAH2, COPZ1, MT1G, NQO1, NFS1, HSF1, FZD7, TFAM, MARCHF5, MLST8, ARF6, NCOA3, PPARD, FABP4, NF2, HSPA5, KDM4A, SMPD1, CREB5, NOS2, SRSF9, GPX4, PARP8, CISD3, SUV39H1, ENPP2, PARP4, RPTOR, RRM2, PTPN18, PLA2G6, BRD3, RNF113A, SOX2, JUN, CD44, CP, G6PD, PARK7, PDSS2, CHMP5, GCLC, ISCU, PDK4, RBMS1, PARP12, ATF2, ENO3, PARP14, GDF15, NR4A1, AHCY, SESN2, SENP1, ACOT1, ETV4, SIRT6, FURIN, AR, RELA, AKR1C3, ECH1, CAMKK2, TMBIM4, MPC1, CBS, SREBF1, PROK2, BRD2, CHMP6, MTF1, SIRT3, SREBF2, PIR, NUPR1, MTOR, AKT1S1, FGF21, SIRT2, DHODH, BCAT2, PARP6, FXN, BEX1, TXN, CHMP1A, CREB1, CDH1, SRC, ZFP36, GALNT14, CDC25A, RB1, STAT3, USP11, FADS2, TF, SLC7A11, PANX2, VCP, USP35, CA9, LAMP2, FANCD2, GOT1, MS4A15, IDH2, HSPB1, TFRC, PML, RARRES2, TP63, GLRX5, TTBK2, GCH1, MGST1, NFE2L2, PARP1, ABHD12, NEDD4, MUC1, PPP1R13L, PARP11, MEF2C, SLC16A1, BRDT, PPARA, DECR1, LCN2, SIRT1, PIK3CA, VDR, GSTM1, RICTOR, FH, TP53, HCAR1, KIF20A, PROM2, FTL, HIF1A, ABCC5, PARP2, EZH2, MAPKAP1, PRKAA2, CISD1, DAZAP1, KLHDC3, VDAC2, SLC40A1, CDKN1A, TYRO3, P4HB, BRD4, NT5DC2, ADIPOQ, ATF4, NR5A2, HELLS, SCD, CAV1
